Paper: PMC13039422
Source: Rummagene, which extracts columns of genes from supplementary tables. Genes are given as human symbols even where the study used another organism, and not in the table's order.

Column: 41467_2026_69703_MOESM4_ESM.xlsx-Figure_4a-Unnamed_0
Genes (35): AKT3, MAPK3, ATM, CD276, ERBB3, AKT2, RB1, MYC, SETD2, NFKB2, KEAP1, MAPK1, APC, SMAD4, JAK2, CDKN2A, PTEN, NFKB1, PIK3CA, MTOR, RBM10, EGFR, MAP2K1, ARID1A, KRAS, TP53, STAT3, MET, ERBB2, AKT1, BRAF, JAK1, STK11, NOTCH1, MAP2K2
